Paper: PMC5363586
Source: Rummagene, which extracts columns of genes from supplementary tables. Genes are given as human symbols even where the study used another organism, and not in the table's order.

Column: oncotarget-07-77276-s002.docx-0-qRT-PCR_analysis
Caption: All constructs were validated using automated sequencing. The list of primers used appears in **Supplementary Table S1**
Genes (9): SEMA3F, TUSC2, HYAL3, SEMA3B, HYAL2, GREB1, RASSF1, TFF1, HYAL1
